Paper: PMC11145194
Source: Rummagene, which extracts columns of genes from supplementary tables. Genes are given as human symbols even where the study used another organism, and not in the table's order.

Column: mmc2.docx-0-Gene
Genes (11): IRGM NCKAP1 BNIP3L ARNT ITGA3 ATG4D BIRC5 NRG1 EIF2S1 TM9SF1 CDKN1A

Column: mmc3.pdf-0-ATG4D
Genes (28): VAMP7 GABARAP LAMP1 SUPT20H FADD FKBP1B MAP1LC3A NRG3 HSPA5 CTSL CXCR4 TM9SF1 IRGM ATIC NCKAP1 PARP1 ITGA3 EIF4EBP1 CTSB FOXO1 EIF2S1 CDKN2A WDR45B DRAM1 PINK1 NRG1 DNAJB9 BIRC5
